Paper: PMC6642197
Gene lists read by software from the paper's tables and supplementary files (Rummagene). Names were converted to human gene symbols, whatever the organism studied; row order is not kept.

Column: 41467_2019_11215_MOESM5_ESM.txt--gene_symbol
Caption: of mapped reads, is available on Gene Expression Omnibus (GEO) repository under accession number GSE**1**  Supplementary Data 1
Genes (2076): ZNF256 POU1F1 CEBPA FOXD1 APEX1 SMAD4 ZNF200 ZNF675 SRRM1 PIM1 ZNF26 CENPB ZNF155 ZNF419 SERTAD2 ZNF599 EPC1 HAS2 AEBP1 SRSF3 ZNF335 DLX6 ZSCAN4 STAT6 ZNF606 GZF1 HOXA3 YBX3 TCEA2 TCFL5 HMGN1 EP300 POLR1A TBX21 TFE3 PGR MLXIP MED7 ZNF76 NMI BRWD1 POU3F4 SIX3 KCNK5 RNF141 SP8 POLR2H ZIC2 H2BC15 HOXA1 EZH2 ARHGAP26 AHR MED30 KMT2D TFDP1 ZKSCAN4 BHLHE40 MED6 ASXL1 SPEN ARID1B POU6F1 MLXIPL NELFA HOXA10 ZNF626 ARID3A ZNF124 PTMA GTF2F1 SREBF1 ZNF555 HSF2BP HOXA9 PROP1 MXD4 ZHX2 VCY POLR2J DMBX1 ZNF345 CHAF1A PPARD EBF3 KDM5A TSC22D3 ZNF671 ZBTB45 ZNF670 ZNF326 ZNF257 KCNK1 ASB8 CTCFL RFX1 WWP1 ZNF296 GATA5 FUS ZNF354A PEG3 ZNF16 GTF3C1 ZNF546 HMGXB3 NFAT5 PODXL2 TMEM108 RBBP4 POLR2E ZNF510 ZNF207 ING3 ZSCAN32 MLLT10 GLCCI1 H2BC3 HOXD9 OLIG3 CTDSPL TGIF2 ZNF35 TAF11 TFAP2E ZNF44 H1-4 POU2AF1 ZNF540 JAZF1 BRD8 CHD8 ZNF281 MEF2A MCM2 RUVBL1 YTHDC1 EDF1 NR2E1 HOXC9 ZHX3 ZNF8 ZNF235 MCM7 NAB1 PROM1 ZNF430 H2BC11 FOXO6 ZNF593 PRDM9 GBX2 ZNF226 SPO11 ZNF250 ZNF41 GCM2 ZNF175 HOXB5 ANKS3 DMRT1 ZNF225 LHX5 NR2C1 LBX1 COIL MAML1 DTX1 EDIL3 ZBTB3 PLAG1 ZNF395 FOXO1 ATF2 HEXB USF2 SRSF10 ZFP1 GTF2I MPHOSPH8 DHX38 ETV6 CUX2 HOXA11 KDM5B CHD5 AKAP17A RHOXF1 SSRP1 SRSF2 EEF1A1 ISOC1 ZFP30 ZDHHC6 ZNF451 GSC2 HOXC13 ZNF214 XAB2 TAF9 KLF14 EN2 EPAS1 HS3ST2 SNRNP27 ZNF501 CREBZF CERS2 FOXS1 ZNF382 BORCS8-MEF2B POLR2I ZNF578 ZNF571 ILF3 POLR3K ZNF444 HMGB3 LRFN5 ERG BUD31 NAB2 PHF6 BMAL1 NSD3 HOXC6 SOX5 ERCC3 FMNL2 BCOR HOXA4 ZNF669 NEUROG3 HOXD4 HESX1 ASCL3 BCL3 ZNF417 MED16 SIRT3 SMARCD2 ZNF653 KLF11 KDM2B ZNF646 TP53 RELB CREB3L3 MZF1 POLR2D NKX2-5 ZNF146 SP1 ZNF324 ID3 ZNF433 NR2F2 ZNF71 SNAPC1 POU5F1 TRIM33 ZNF300 ETV2 ZNF768 PAX3 NRG1 LHX2 ZKSCAN5 H1-5 IRX4 GLIS1 ZNF229 MCM9 EED IRX5 NKX2-2 MYF5 ZNF560 TBX22 TAF4 FOXP1 POLR3A LHX9 JADE3 NCOA2 SOX3 RELA PAWR FOXP4 ZNF205 MED21 NBL1 SNAPC2 E2F8 TBX19 ZNF354C APC SATB2 SPDEF TBX3 GTF2E2 ZNF282 REXO4 SP3 NR0B2 BRF1 ASB15 ZNF524 ZFX TAF10 BARD1 MTA3 HAPLN1 SP4 NEUROD4 ZNF92 NRF1 KDM4A ADNP HOXB9 PCGF6 ZNF273 JUN PGBD1 KAT7 ZNF275 ZSCAN18 SIRT1 RBPJ PPARA NR2C2 TCEA1 CNOT6L TLX3 TLE5 SUPT6H ZNF550 LMO3 HOXC10 ZNF121 TEAD1 ZNF221 ZBTB48 DPF2 SMARCA2 AFF3 SND1 RXRA DMRTC2 FIGLA ZHX1 ZNF74 PHF21B WDHD1 FMR1 MED13 NELFB EIF2AK2 FOXJ2 MIS18BP1 TONSL NR1I2 ZNF234 ZFPL1 NFYB TAF6L EZH1 LCORL ELOB AGAP3 ARX PAPOLG TBL1X ZNF34 ZBTB25 RBL2 RBBP7 IKZF3 TRIM29 TBX2 IRF4 RUNX3 SP7 NSMCE3 ETS2 ZDHHC15 SNW1 RSF1 ZNF19 JMY L3MBTL3 HOXC11 CREB3L1 HLTF POU5F1B TAF13 ZBTB34 HABP4 NRSN1 TRIM5 ILF2 PSIP1 FOXD4L4 TNFAIP3 NR5A2 VEGFD FOSL2 ADNP2 SAP30BP FOXG1 ZNF398 SCPEP1 ZNF610 CHD7 GCFC2 HOXB2 NFATC3 AFF1 ZNF573 NME2 HIF3A HOXA5 PLRG1 ZMYM2 EHMT2 RASL11B MSX1 HOXD1 HSFY1 LHX3 NKX6-1 SMAD1 RCOR2 XRCC5 TFPT TP53BP1 ZNF587 DRAP1 CLASRP ZNF568 ZNF700 SOX30 ZIC3 KANK2 ZNF639 ZNF169 DR1 ZNF595 ELL2 TWIST1 ZNF30 ZNF766 TSG101 TOPORS DNMT3A ZNF37A FOXC1 TFAP4 HOXA13 MSL3 OTX1 PHOX2B TCF4 P2RY1 MERTK NKX3-2 TLX2 PITX2 HOXD10 NR5A1 GON4L ARHGAP35 NEUROD1 ZBTB7B TAF1 KMT2A HDAC11 TRIM22 ZNF627 ZNF12 TMEM132D AOX1 KAT6A PKNOX2 DDX20 SUB1 ARID4B KMT2E PRDM1 PDCD11 MSC ZKSCAN7 RUNX2 FOXL2 ZBTB7A ZNF57 SAFB ZNF559 ZNF420 ZNF10 SSBP3 RFXANK CXXC1 CREB3L4 VEZF1 NKX6-3 NGFR BAZ1A CEBPG C1D SCML2 RBMXL2 LAPTM4B OVOL1 MAB21L2 POU4F1 HTATSF1 ZNF563 HLX EXOC2 ZDHHC16 POU4F2 RHOJ SF1 ZNF709 ZNF251 ZFP14 NRL ZFY ZIC1 ZNF638 SPRY4 TAF5 SSX1 MAFK PDX1 PPARG ZNF3 PLAGL2 E2F2 GRHL1 HOXB1 NANOG TAF12 RFX5 BMAL2 PHB2 MECOM HNRNPK NDUFA8 PPAN CRY1 HIF1AN ANKZF1 CSRP2 LDB2 HOXC12 HOXB7 HSF4 TBPL1 SS18L1 THRAP3 ARID5B UBN1 ZNF688 TBC1D22A SIN3B ZNF431 PRDM14 GATA2 HEY2 PHF14 RBAK POLR3H DLX3 IRX3 PCGF2 ZDHHC1 FHL5 TSC22D4 ZNF14 GREM1 GTF2H4 LMO4 RBBP8NL ZNF20 EGR1 TIGD4 ZNF93 ZBTB12 MNX1 DPF3 CRISPLD1 ASB1 CTDP1 CEBPD FGFBP1 HNF1A NR1H3 FOXK2 NONO DOT1L ZNF22 ABCC3 ZNF239 NFKBIL1 ZNF449 TARBP1 FOXF1 PRRX1 PBX1 FOXN4 ZNF283 NR4A1 RBM15B NPAS3 DCDC2 ZNF443 MANBA ASCC2 DACH1 ALYREF BDP1 NEUROD6 TRIM32 HOXA6 ZFP36L2 ZNF138 SSX2 HHEX MBD3 MEF2C HOMEZ NFXL1 TGIF2LX DMRTA1 HOXD3 HMGB2 PYGO2 HIVEP2 RBM14 VWC2 TEAD4 ZNF107 MECP2 BCL11A HHIP TOE1 BCL6B DMAP1 BATF3 HIF1A DLX5 BRCA2 TSC22D1 MED1 ZNF75D ZNF140 CLOCK CHURC1 MYC POLR2G BACH1 TLE2 MEIS1 MRTFB PHF7 DIP2C MEN1 IKZF2 DAXX ASB6 KHDRBS2 THAP7 SNAPC3 SERTAD3 CNOT2 SP110 L3MBTL1 RYBP LMO2 POLR2J2 PQBP1 TFDP2 NFRKB WDR36 SMAD7 GTF2H2 ANKRD33 PITX1 TFAP2C ANKRD42 HINFP BMP4 TSHZ2 MNDA SIRT2 SLA2 TOB1 ZNF337 KDM4B RAI1 FOXD2 ZBTB35 CSDE1 HNRNPD RNPS1 NHLH1 GLI1 AEBP2 MBD3L1 IRF8 PAMR1 MKX TBP TFEB JARID2 NFIX PRDM13 GATA3 SHOX2 CBFA2T2 ONECUT2 ZKSCAN1 ANKRD7 PTF1A ELF5 ZNF473 SMYD1 NFYC HELZ NPAS2 ZNF230 BZW1 CSRP3 ESRRB OVOL2 ZNF408 TBX10 TP63 SHPRH SAP18 TEF ZNF180 SNRPB TOX2 KHSRP HOXA7 EBF1 TADA2A POLR3B JDP2 KNTC1 ZNF644 RFX3 SREBF2 ATOH1 ZNF432 UBTF ISL2 VSX1 ZBTB6 GFI1 RBFOX2 HDX SDC3 SLF1 NAP1L3 FBXL19 ZBTB5 UBE2K FBXO7 SNAPC4 ZFP28 LMX1A IRF2 CAPN15 ELF1 ELL ZNF493 NFIL3 BARX1 VENTX PER2 L3MBTL2 TCF7L1 ZNF331 MYNN UTF1 ERCC2 FLI1 DDIT3 SSX3 SCML1 THRA PMS1 MED23 HES6 DDB1 ASH1L ZNF77 ZNF263 PELI2 SALL2 MBD1 SMARCA5 ZBTB16 CNOT4 AR ZNF232 RFX2 MORN5 POLR3E MITF HCFC1 POLR2C SPOCD1 NKX2-3 ZNF25 ESR1 GSX1 TTF2 SIX2 ZNF404 ZNF285 SUGP1 ZNF483 BOLA1 PTTG1 WWTR1 ZNF274 TBX20 SP2 FOXI1 ABL1 PRDM12 RAD51 CNTLN NDN MED26 GMEB1 PHF1 NKX6-2 FOXO3 PNN ZNF679 NEUROG1 ZEB2 PWP1 ING4 FOXD4L1 PTCH2 PKP2 TCERG1 STAT2 ANO1 ZNF440 TRIB3 PRDM2 HAND2 AATF FHL2 ZNF286A ID4 LMX1B CBX4 ZNF875 ZNF157 RXRB PAPOLA BRD7 XRCC3 GSX2 EHMT1 ZNF441 NR1D1 NFKBIB HOXC5 DHX58 DENND4A SUPT16H CITED1 DBP ZNF765 ZNF213 CSDC2 DEDD KLF7 SFPQ BACH2 ZBTB39 EWSR1 RNF19A HR NSD2 LIX1 NFATC4 PHF12 ZSCAN12 H2BC21 CEBPZ SPI1 POLR2B ZNF764 LZTR1 TRIP11 HOXB13 ZNF557 HMGA2 KLF1 FUBP1 RNF6 SATB1 YY1 EYA2 PIAS4 COPS2 DEDD2 ATRX ANKRD55 KDM2A EYA3 SPZ1 NAA15 PRICKLE2 MYCN SIX1 ZBTB17 BARHL2 HNF1B ZNF583 TCEANC2 ALX3 YEATS4 ZFHX2 TAF1L ATF6 TCEA3 TCF7 TLE3 OTX2 KLF5 ZNF254 RREB1 HMG20B SOWAHC ATF6B NFE2L2 TAF6 CREB3 TEAD3 LZTS1 ZNF177 NCOA1 POGK ZNF80 CEBPB PHF19 ASCL2 ZNF623 SMARCE1 TCF19 HEYL PAX8 ZNF711 SHOX YAF2 PCBD2 POU2F2 CBX8 PRKD1 POLR3F CIITA NR1D2 TIMELESS ZNF407 KLF13 ATF7 TSHZ3 GLI3 TFCP2L1 TRIM16 E4F1 AHCTF1 MEIS3 MYT1 SCRT1 NR1H4 H1-6 MED31 SSBP2 KCNH5 SALL4 HOXB6 E2F5 ASB9 KDM5C NR4A2 ABCG2 CTCF TCEANC NHLH2 PIAS2 LRRFIP1 EMX2 ZNF394 ZNF334 L3MBTL4 ORC2 CBX7 ZNF85 CREB5 ZNF512 ZNF75A POU2F1 STON1-GTF2A1L ZNF2 DNMT3L CREB1 ELOC PRDM4 RAX HMGN5 HNRNPAB TCEAL1 ZBTB43 IDUA TBX15 KDM5D PYGO1 GLI4 ZFP91 GLIS3 TSKU ESX1 OSR1 AIRE PHF3 TOP2B FOS HTT ETV5 PAPOLB TBXT SMARCA4 TRIM21 KMT2B PAX7 BCL6 HDAC4 DLX2 HAX1 EOMES ZNF70 CRISPLD2 ZNF577 POLR2L MCM3 PAX1 NEIL2 HES1 TOX PRDM7 PHOX2A HOXB8 PRICKLE3 KAT6B FOXO4 MAFF FMN2 TRPS1 VSX2 SNAI1 ZNF469 TADA3 POLR1H CREM MRTFA SIRT4 ZNF641 ZNF613 ZFP41 CERS4 ZNF267 ZNF101 CTNNBL1 FOXJ1 BIN1 JUNB CNTRL SMAD2 ZNF514 BRD1 STAT5B ANKEF1 PPARGC1A ZNF333 ZNF83 ZNF410 ZNF383 ZNF45 ERCC6 NR3C2 ASB12 STAT4 POLR1E MATR3 ZNF471 FANK1 NFIB ZNF280B ZNF280A DIDO1 TRIM15 LHX1 BSX HEXIM1 GABPA ZNF84 CRAMP1 ATF3 KHDRBS1 SCNN1G ZNF500 CNOT8 ZNF507 ZNF141 SUPT4H1 NFIC ZNF211 ZNF264 ZNF589 ZFPM1 BPTF GTF2A1L PHF23 GCM1 ANKRD45 ZSCAN21 CREBBP ZNF778 ZNF277 KLF2 OLIG2 PROX1 ZNF143 TIAL1 HOXD11 NPAS1 ZNF18 SNAI3 BMP7 PIAS3 RB1 HSF2 TAL2 ZNF439 SOX7 ING5 ZNF436 YBX1 AIP FGF18 CBFB ZNF467 MAF NR2F6 FOXP3 PRDM16 RNF4 ZNF823 ZNF227 IGHMBP2 SMAD5 SOX9 SSBP4 SAFB2 MED8 CRTC1 BMP2 CNBP NCOA4 NKD2 POU4F3 HDAC8 FEV NCOR1 BRPF1 ZNF81 GLI2 GTF3C4 NR4A3 MED15 TFAP2A H1-3 ANKRD53 PHF5A FILIP1L SIX6 CTR9 FOXJ3 ZNF7 ZNF48 ING2 ZEB1 ETV3 GMEB2 ATF4 ZNF551 HOXB3 BRDT IRF5 GLIS2 LHX4 SP100 POU3F1 HMGA1 HMX1 ESPL1 HMBOX1 CHD1 SOX12 COPS5 ZSCAN2 ZNF276 GTF3C5 ZNF707 MED12 ZBTB26 MXI1 CARF ZSCAN1 DAZAP2 ZNF714 ZNF486 NRBF2 ZNF556 MED27 ZBTB46 HES4 TARBP2 SMURF2 HDAC2 BRCA1 CTNNBIP1 NFKBIA DMRTB1 NTN1 ZNF136 SALL3 BRPF3 MAF1 ZNF490 DDB2 BARHL1 CNTFR PRRX2 SULF1 ZNF862 NFIA ASCC1 ASCL1 VHL NR3C1 ANKRD1 ZNF519 GATAD2A ZSCAN31 SRSF8 ELK1 RORA FANCC EGR4 RARG SSB SUGP2 ZNF570 ANKS1A PTX3 TFAP2D POU3F2 ZNF513 LMO1 HOXD8 GTF3A REST HMGN4 KCNJ3 NFKBIZ IKZF1 E2F4 SCAF8 MEIS2 CD151 ZNF713 ZNF747 APBB1 CTNNB1 MCM8 H1-2 ZNF708 NCOA6 CNOT3 TEAD2 KRABD3 ESRRG CDX2 FOXA2 ZNF558 BHLHE41 RXRG SFSWAP NFATC1 SRY SMARCAD1 ALX1 RFX7 CNGA3 CENPK YEATS2 NOTCH4 ZFP2 HDAC1 NANOGNB ATF7IP PER1 PHF21A ZNF23 DACH2 MAP3K7CL KLF10 ANKRD10 HDAC7 IVNS1ABP MXD1 ZNF581 AMACR ZSCAN23 JADE1 RUVBL2 SSX4 VGLL1 DMRT2 NKX2-8 SOX17 ZNF554 CAVIN1 RFX4 MTF2 ZBTB24 SOX14 ZKSCAN8 STAT1 TWIST2 OLIG1 NFE2 CASZ1 PAX2 ZDHHC9 ZKSCAN3 SIN3A SCAND1 ZNF446 TSC22D2 ZDHHC13 EGR3 RNF14 AFF4 MTF1 MYOG ZNF292 NFKB2 PER3 POLR1B ASB10 EYA4 TFCP2 SLC22A23 HOXC4 ZNF397 ZNF565 PKNOX1 HS6ST1 ZSCAN16 FOXE1 RAX2 FOXQ1 DDX5 SNAI2 SOX8 NOTCH2 NR2F1 HOXC8 NELFCD ZNF582 ZNF496 FOXH1 PODXL TBX5 FOXN2 TBR1 NKX2-1 ID1 MCM5 MCM4 MYT1L BOLA2 IRX2 ID2 ZBTB21 ZNF567 ZNF624 GNB1L NFE2L3 TCF7L2 ZNF304 TFAP2B IRX6 MYB ZBTB20 FOXN3 MMS19 COL25A1 SKI HTATIP2 GTF2E1 DISP1 IRF9 HSF1 ISL1 ASH2L GTF2B ZNF219 ZNF223 FXR1 RING1 HMGN2 TAX1BP3 SUPT3H ZFP82 RFXAP ZNF343 HIPK2 SPIB CDX4 CERS3 TAF4B FOXA1 ZNF79 IKBKB LCOR HES2 CBFA2T3 RBM15 HDAC9 SOX15 PAX6 PREB HMGN3 BARX2 ZSWIM4 ZBTB37 KAT5 ZNF350 CNOT6 INTS12 POLR3C JMJD1C TBX4 FOXF2 HDAC3 NR0B1 RLF ZNF423 ZFP36L1 HNRNPUL1 ZC3H4 TAF5L TP73 CHD4 ZNF212 PATZ1 ARID3B ZNF695 TMEM200B FOXA3 HIC2 ZBTB10 HMG20A CYTL1 ZBTB18 H1-0 MYCBP HOXB4 ZSCAN10 ZNF549 KLF9 ZNF585A ZNF416 IFI16 ZNF43 ZNF785 TOX3 ZNF133 ZNF429 SIX5 DCP1A ZBTB40 ZNF461 PLCXD3 EN1 PTCH1 STAT3 NAP1L4 BCL11B ONECUT1 PURA TGIF1 HNF4G ZIM3 KLF6 SEC14L2 ZNF611 NFX1 ELK4 LDB1 TRIP4 LHX6 ZBTB38 KLF15 HSBP1 CUX1 FXR2 ZNF385A HSFY2 ETV4 TAL1 AMER2 GFI1B SNRPD1 ANKRD54 BTF3 TRIP13 ZNF677 ZNF32 ZNF615 SMAD6 ETS1 KLF3 ANKRD6 TLX1 IRF6 PBX3 ZSCAN5A SMARCD3 IRF3 ABTB3 MYCL ELOA2 TRERF1 CRX JRK SUV39H2 ZSCAN22 DLX4 ZNF319 EGR2 BOLA2B NR2E3 HAND1 SIRT5 NEUROG2 ING1 GABPB1 ASCC3 ZNF586 RAD51B ZSCAN26 RARA MPLKIP GATA4 EBF2 TCF21 PCBD1 SMAD9 ZNF112 TLE1 RBL1 MLLT3 ZNF480 ARID1A PRDM6 ZFP57 LRIG3 UBP1 SUPT7L ENO1 ZNF160 RUNX1 ELAVL2 ZNF585B KLF4 ZNF418 SRCAP FIZ1 MAFG MAZ HOPX ABTB1 BRIP1 MTA1 MSX2 ELK3 NFKB1 CRABP2 MNT TAF1A ZNF445 NOCT ST18 MED20 BNC1 IL33R JUND PHF13 ZNF341 EP400 ZNF491 EVX1 DDX4 ZFP37 BATF VAX1 ZNF366 RARB ELF4 GATA6 POLR3D HDAC5 ZNF544 SCMH1 PITX3 SRSF5 MYOCD CDC5L ZFPM2 HES7 APOD PMP22 ASB4 SOX10 CELF3 NAP1L2 VAX2 TLE6 EHF ZNF786 GTF2H3 HCLS1 ZFP64 HOXD13 YBX2 HIVEP1 MAB21L1 MEOX2 SUPT5H ZNF100 ZNF224 SMARCC1 DNAJC2 MED4 ZNF202 HEY1 PARP1 RBPJL ZFHX3 TRIM25 ZNF460 PBXIP1 RSPO3 EMX1 ZNF236 RBMX HMGXB4 POLR1C ZBTB11 NOG DLX1 ZNF134 ZNF182 PBX4 GTF2IRD1 SULT1E1 FUBP3 SOX2 FOXP2 RAMP1 NKRF HDGF USF1 RAI14 SUZ12 GAS1 PRELP TGIF2LY ARID4A WT1 ZNF208 IKBKG HIRA KRABD4 ELF3 CALCOCO1 PNRC2 EPHB3 DEK FOXN1 NEUROD2 TULP4 RBM39 POLR2F GSC DPF1 ZZZ3 PAX5 TFDP3 MCM6 KAT2B SAP30 NPM2 ZNF479 NPM1 BLZF1 ETV1 RFC1 NFYA TAF9B ZNF358 ZNF114 ECD GATAD2B ZNFX1 RNF2 ZNF384 PRDM10 ZNF502 ZNF154 RGS14 ETV7 BAZ2B ZBTB2 ATF1 HOXA2 BTG1 ZNF649 ZNF184 MYBL1 SMARCC2 RLIM ZNF132 ALX4 FOXM1 MYBBP1A CHD2 SOX13 NFATC2 ZNF317 ZDHHC7 BBX SOX1 CITED4 ZMYND11 ABT1 MXD3 FOXD3 INSM1 ZNF287 REL SIM1 CIC STRA6 RHOXF2 MYEF2 MAML3 H2BC9 ELF2 ZSCAN9 BAZ1B PHF10 MYBL2 SMAD3 ESRRA DMTF1 SRSF6 TOX4 FCMR CEBPE HIC1 NCOR2 IRF1 IRF2BP1 ZNF90 PBRM1 MEF2D ZBTB22 FGF1 FOXD4 CBX3 PDLIM1 ZBTB33 HNF4A NR1H2 RFX6 ZNHIT3 SOX21 LYL1 ZNF195 RBM7 ZNF268 SIM2 POU2F3 TRIM24 NCOA3 ZBTB14 ZNF488 WBP11 GTF2A2 PAX4 SPIC ANKRD22 XBP1 NKX3-1 SOX4 CNOT7 ASB3 CITED2 ERCC8 DMRT3 TCOF1 H1-10 TRIM31 VDR ZNF302 LEF1 EBF4 TCF12 NUPR1 TCF15 CREG1 TRIP6 ATF5 PHF20 ZNF17 IRX1 SIX4 ZNF354B HLF CERS5 MIXL1 ZNF580 CTBP1 ZIM2 EIF5B TSHZ1 ZNF426 SRSF9 TBX18 KMT2C IRF7 SNIP1 KLF16 ZFP42 URI1 BCLAF1 SMOC1 ZFP36 POU6F2 TBX1 SP140 ZNF135 ASB11 GATA1 GTF3C2 PBX2 ZNF347 E2F6 MYF6 APBB2 CDX1 HDAC10 SERTAD1 TRIB1 EFEMP1 ZNF215 PML NOTCH3 POLR2K PRP4K TRIM28 GTF2A1 SRF RBCK1 ELL3 ZNF597 TRIM27 ZNF266 SALL1 SOX11 BMI1 FOXC2 DEAF1 PHF8 PPARGC1B SMARCA1 ZNF24 PIR ZNF189 TFEC TAF15 TULP3 XRCC6 PRDM8 LIMD1 XPC NCOA5 FOXD4L3 THRB ZNF592 ZNF512B SSX5 KLF12 GTF2H1 KDM4C RAD54B PARN GTF2F2 ZNF174 CREBL2 TAF7 PA2G4 ZNF253 MTA2 STAT5A ZNF142 DNMT1 TGFB1I1 PAXBP1 ARNT2 NELFE RERE TCF3 SIRT7 SMARCD1 SRSF1 MED17 ELOA ZNF454 ZBTB9 E2F1 ZNF564 VGLL2 SKIL MAX ZNF217 MAFB NRIP1 PIAS1 MYOD1 HMGB4 BTG2 ZFP90 POU3F3 PDLIM4 SNAPC5 ATM SLC2A4RG SCAF1 PAX9 ZNF91 ZNF311 GATAD1 ZNF197 ZNF33A MEOX1 TBC1D2B ZBTB32 ZBTB1 TRRAP PHTF1 FOXL1 MED14 ZNF596 POLR2A LIN28A UPF1 POLR1D NSD1 ZNF584 MLLT1 TARDBP KIRREL3 ZNF689 ZNF165 E2F3 PHF2 KLF8 ZNF396 FOXB1 MAFA RADIL HNRNPR NFE2L1 NIFK TAF1B TCF20 ARNT ANKRD2 ZNF442 ESR2 TAF1C PRDM5 TBX6 ZNF148 RORB SFMBT1 FOSB SETBP1 RORC ZNF655 ZNF462 MDM4 DAB2 ZRANB2 SMARCB1 FGF10 TMF1 CD82 ERF APBB1IP HELZ2 FOXE3 ANKRD49 HIVEP3 ZNF566 ZNF248 SOX6 ZNF222 BHLHA15 ANKRA2 MLLT6 DDX54 MBD2 CBX6 KCNIP3 PLAGL1 HOXD12 ZDHHC2 HBP1 TRPA1 NR1I3 SCRT2 ANKRD30A SUFU JADE2 POU5F2 BTAF1 MLX RUNX1T1 FOSL1 UIMC1 INSM2 ZNF547 EAF1 GTF3C3 ZDHHC21 H2BC5

Column: 41467_2019_11215_MOESM9_ESM.xlsx-Figure_4b-Unnamed_1
Caption: plots. Supplementary Data 4 contains mapped reads for chicken. The source data underlying Figs. **4b,c**  Source Data
Genes (10): ALX1 HOXD12 DLX6 TFAP2B PAX9 PITX1 DMRT2 HOXD11 HAND2 SALL1
